Paper: PMC10267302
Gene lists read by software from the paper's tables and supplementary files (Rummagene). Names were converted to human gene symbols, whatever the organism studied; row order is not kept.

Column: oead056_supplementary_data.docx-0-Metabolism_panel
Caption: analysis, 19 proteins with more than 50% samples below the LOD were excluded (see **Supplementary material online**)  Click here for additional data file
Genes (7): AHCY ANXA11 ANXA4 DIABLO GLRX ITGB7 S100P

Column: oead056_supplementary_data.docx-0-Metabolism_panel_1
Caption: analysis, 19 proteins with more than 50% samples below the LOD were excluded (see **Supplementary material online**)  Click here for additional data file
Genes (7): ARG1 CTSH DAB2 DPP7 FKBP4 NQO2 USP8

Column: oead056_supplementary_data.docx-6-Protein
Caption: analysis, 19 proteins with more than 50% samples below the LOD were excluded (see **Supplementary material online**)  Click here for additional data file
Genes (30): ADM ANGPT2 CCL15 CCL2 CD4 CTSD CTSL FABP4 GDF15 HAVCR1 IGFBP1 IL1RN IL6R LGALS4 MMP12 MMP7 MMP9 OSCAR PAG1 PLAUR RARRES2 REN SCGB3A2 SELP SELPLG SOST SPON2 TF TNFRSF10A TNFRSF11B

Column: oead056_supplementary_data.docx-7-Protein
Caption: analysis, 19 proteins with more than 50% samples below the LOD were excluded (see **Supplementary material online**)  Click here for additional data file
Genes (12): ANGPT2 CCL15 CLEC5A GDF15 MMP12 NPPB PAG1 PLAUR REN SELP TFF2 VSIG2
